Paper: PMC8335695
Source: Rummagene, which extracts columns of genes from supplementary tables. Genes are given as human symbols even where the study used another organism, and not in the table's order.

Column: JCMM-25-7395-s004.docx-0-Primer_forward
Caption: as described in our previous study. 28 The gene‐specific primers are listed in Table **S2**  Table S2  Click here for additional data file
Genes (27): CCL1 CXCL2 IL15 CCL16 CXCL1 CCL3 CSF1 CCL2 IL9 CXCL10 CCL11 CCL17 IL7 CSF3 CCL4 CCL5 IL5 CXCL12 IL2 CXCL14 IL3 IL6 IL4 IL13 CXCL16 TBP IL10
